Paper: PMC10874864
Source: Rummagene, which extracts columns of genes from supplementary tables. Genes are given as human symbols even where the study used another organism, and not in the table's order.

Column: mmc1.pdf-0-Targeted_gene; mmc1.pdf-5-Targeted; mmc2.pdf-9-Targeted_gene; mmc2.pdf-14-Targeted
Genes (5): MICA, CD74, MICB, CIITA, TAP1

Column: mmc1.pdf-4-Human_proteins; mmc2.pdf-13-Human_proteins
Genes (7): HLA-E, CD274, CD24, HLA-G, CD59, CR1, CD47
